Paper: PMC6036613
Gene lists read by software from the paper's tables and supplementary files (Rummagene). Names were converted to human gene symbols, whatever the organism studied; row order is not kept.

Column: Data_Sheet_1.XLSX-lcITF-gene_name
Caption: Supplementary Data Sheet **S1**  Differentially regulated Caco-2 genes upon exposure to long chain inulin (lcITF), and the lactobacilli strains W37, W56 and W63  Click here for additional data file
Genes (109): AAMDC, ABCD4, ACTMAP, AHCYL2, ANTXR2, ARPC5L, AUH, AUTS2, BRK1, C1RL, CAPN2, CCNL2, CDC25C, CDK11A, CNEP1R1, CNN2, COMMD3, CRNKL1, CUEDC2, DIS3L2, DNAJA1, DUS4L, ECI2, EIF4B, EMC6, ENSA, EPHA4, ERP29, FAM120AOS, FZD4, GINS1, GJA1, GMPS, GOLGA8B, GPN1, GRB10, H2AC11, H2AC21, H2AC6, H2BC12, H3C12, H3C8, HIP1R, IFNAR2, IGSF3, ILK, ISCU, KIF4A, KLC1, KLHL13, KPNA1, LMAN2L, LRRC23, MED27, MMP1, MOGAT2, MTA3, MTMR11, MTX2, NDRG3, NDUFV2, NLRP2, NRN1, ORC5, OXNAD1, PCTP, PDCD6, PHETA2, PLAC8, PLPP1, POLB, PPP1R21, PPP3CC, PROCR, PRXL2C, PSMC2, PSMD10, PTPN21, PXYLP1, RAD1, RNPS1, RPL27A, RPL7A, RPSA, RRAS2, S100A1, SDHB, SDHD, SDR42E1, SLC25A20, SLC8B1, SLX9, SMPD2, SNAPIN, STOX1, STX12, TAF8, TAT, TBC1D22B, TBCE, TMX2, UBAC2, ULBP2, USP40, VCF1, ZNF124, ZNF239, ZNF284, ZNF589

Column: Data_Sheet_1.XLSX-LcW56-gene_name
Caption: Supplementary Data Sheet **S1**  Differentially regulated Caco-2 genes upon exposure to long chain inulin (lcITF), and the lactobacilli strains W37, W56 and W63  Click here for additional data file
Genes (85): ACOT1, ANXA1, AP3S2, AP4E1, ARHGEF35, B3GLCT, BGN, BIRC7, C1GALT1C1, C5, C5orf63, CAP2, CCDC183, CCNB1IP1, CD44, COG8, CSNK2A3, CST1, CWF19L2, CYP17A1, CYP4V2, DBR1, EGF, EMP1, ERRFI1, GEM, GHR, GLUD1, GON7, GPR15LG, GREM1, GSAP, GTF2I, HIKESHI, HIVEP2, HNRNPA1L2, IMMP1L, ISY1, KICS2, KRTAP5-7, LAMC2, LCN12, LRP8, LRRC69, MRPL46, MTRFR, NT5C3A, ORAI3, PBX2, PCDHB14, PDIA3, PGGT1B, PLEKHA8, PNCK, PRKD3, RAB11FIP2, RAB31, RBM7, RCC1L, RNASE1, RNF186, RTKN2, SACK1G, SCLY, SCNM1, SCNN1A, SFR1, SLC12A9, SNRPG, SPARC, SPIRE1, STEAP1, TAF9, TERF1, THPO, TLCD3A, TLK2, TMED8, TMEM178A, UGT2B4, VDAC2, ZFAND6, ZNF461, ZNF532, ZNF577

Column: Data_Sheet_1.XLSX-LbW63-gene_name
Caption: Supplementary Data Sheet **S1**  Differentially regulated Caco-2 genes upon exposure to long chain inulin (lcITF), and the lactobacilli strains W37, W56 and W63  Click here for additional data file
Genes (78): ACOT1, ACTR6, ALDH1L2, ALG10B, ANAPC2, ANKRD37, ARHGEF35, ASNS, BMI1, BMS1, BNIP5, BORCS8, C3orf52, CHAC1, CLYBL, CPOX, CSNK2A3, CST1, DDIT4, ECHDC1, EGR1, EIF4ENIF1, ERRFI1, FCER1G, FGA, FKBP9, GCA, GDF15, GEM, GPR137B, GULP1, HBEGF, HILPDA, HSPB8, ITIH2, KLF7, LCN12, LRRC69, LSM5, MBL2, MORN2, MRPL10, MST1, MT1X, MTHFD2, NAMPT, NR6A1, NT5C3A, PAM16, PCDHB14, PDE9A, PDIA3, PLAAT4, PLAUR, PNCK, POLR1E, PRMT6, RASGRF2, RBM7, RBMX, RCC1L, RNF186, SCD5, SERPINE2, SLC7A11, SNAPC1, SNRPG, ST6GALNAC6, STX2, TCTN1, TNFRSF9, TUT1, VPS37C, WDSUB1, ZBTB26, ZNF165, ZNF44, ZNF532
